Paper: PMC5915436
Source: Rummagene, which extracts columns of genes from supplementary tables. Genes are given as human symbols even where the study used another organism, and not in the table's order.

Column: 41598_2018_24813_MOESM1_ESM.xlsx-S2_Table_Results_of_differenti-gene
Caption: were up-regulated and 199 genes were down-regulated compared with the control group (Supplementary Table **S1**)  Table S1
Genes (916): KRT18, MMP14, MYO18A, RPS23, NUCB1, LTBP3, ID2, LUM, IGSF8, TP53BP2, NUAK2, DNAJC3, NAGPA, ACTN4, TESK1, RAB11FIP3, PSMC6, PRXL2A, ACP5, PLXND1, TMSB10, HPCAL1, NMRAL1, FLNB, GUSB, ABCG8, DDIT3, MGP, BAIAP2, RPL3, ITIH4, BGN, FAT1, STEAP3, ORM1, ITM2A, DEFB1, MYL9, SPP1, ECE1, GAK, CARD10, ZNF219, FRMD8, CBX6, MGST1, GIT1, SLC51B, YWHAG, BMP7, RPL8, EEIG1, ABCA3, RPLP1, PLEKHB2, SYNGR2, YWHAH, CLSTN1, RBM3, TREH, SRI, ACO2, PPM1F, ALDOA, CGNL1, LDLR, F2R, TRAM1, CPLX1, CYTL1, HS6ST1, TIMP3, FMO1, ZCCHC14, AJUBA, GFRA3, ZFTRAF1, WSB1, SNX27, SAR1B, AVPI1, CIZ1, PSMA7, ASXL2, HSPA5, SPI1, MYH9, PLPP3, SH2D4A, TADA3, DHCR24, NTN4, RHOG, MAFB, TRIP10, SPAG7, CD74, DHRS7, DUSP3, TNFSF10, SEPHS2, TBC1D10A, TMEM64, RPL12, TPM4, PRR16, SELENON, LTBP4, MANSC1, ABCG1, ZNF503, NR1D1, CALCOCO1, PTTG1IP, PDCD4, FGB, DAPK1, NR1I2, CREB3L1, DTX3, ECSIT, DNAJB9, BCAR1, DDX17, C5, BTD, DLEC1, LOXL1, KIF1C, ST6GALNAC6, ID1, CST3, HSPD1, SLC75A1, HACL1, RBM47, SPTAN1, MDK, FLOT2, RRAGD, IGF1, WARS1, ARHGEF16, CA14, CTSF, SLC38A7, PLD3, SERPINH1, TNC, DUSP1, PLXNB2, CTSA, SLC10A1, CCN2, VAMP5, TDO2, NOP53, PRSS23, TP53I11, CMIP, SNX33, FBXO31, VAT1, CAPNS1, ETS2, SUSD6, GADD45A, DPYSL2, ST14, SDC1, LYPLA2, CKB, MBD6, ESD, MLST8, ALDH1L1, CRP, FHL2, NAGA, IVD, PGPEP1, ITGB2, NES, DGCR2, RERE, GPI, ERF, PDGFRA, FCHSD1, HNRNPUL1, MANF, PAFAH1B3, CTSB, SC5D, LRP1, DAG1, MDH1, PFKL, RPL21, ALDH4A1, NYNRIN, PUS1, ABCG5, LOXL2, PIM1, ONECUT2, REPIN1, PANK1, OSBPL2, FKBP11, HSPB1, TMEM63B, ISLR, TMEM150A, MAN2B2, RASL12, JUP, DPT, DPY30, LAMB2, KCNK5, ETFRF1, AP2A1, ATF4, PAQR9, PRMT1, IHH, CLU, MYD88, CTTN, ERBB2, UBALD2, APOC4, CD14, WDR81, PLEKHG3, PDE4A, SLC17A1, PLVAP, RASSF3, FOXA2, SCAMP2, TUBB, SIRT2, PKD1L3, FGG, NEK6, ITGA5, SLC6A12, UNC5B, COL6A1, BNIP3, ACIN1, REEP5, MYO1C, ULK1, SERPINE1, MAGT1, S100A6, RALBP1, SF1, DYNLT1, GCKR, OSTC, ATXN2L, EGR1, LGALS3, CD63, GATAD2A, COL5A2, ABCD1, TUBB2B, TOB2, LENG8, PTPRF, P2RX4, MDH2, MLXIPL, SEC61G, PLPP2, SMAD7, SEC14L3, MKRN1, OLR1, SLC38A4, DBNL, PIK3AP1, BST1, ADHFE1, CEBPB, SMAP2, CTSK, ZDHHC24, MINK1, GNB2, MAPKAPK2, CPNE2, GNS, HOMER2, MYADM, RNF139, MARCKS, FBXO3, ZMIZ2, SH3BP5, SLC35F6, CD68, SERPINA5, FN3K, RNPEPL1, MAP3K11, ABCB1, FURIN, TP53INP1, CTDSP2, MRC2, SNX21, SIRT5, UGDH, MYO1E, LZTS2, PTGR1, PBXIP1, EEPD1, ETNPPL, RAB11B, TNS2, CDHR5, COL14A1, CCDC80, COL4A2, SLC1A2, TGFBR2, APLNR, SMARCC2, TECR, MARCKSL1, ALKBH5, STK25, CD5L, PIGT, SNRNP70, PABPC4, CD276, FSTL1, OGDHL, KHSRP, CDK6, AMDHD2, APP, ARHGEF1, ANKRD10, PPM1K, KIAA2013, DDX39B, ALAS2, ELF3, PKLR, TCF21, COL3A1, LBP, ATN1, THBS1, NPR2, CKAP4, ATP5PF, OGDH, FLCN, TNFRSF12A, NR1H3, TAGLN, ABR, SAFB2, CCDC149, WFDC2, FABP5, ACKR3, CAVIN3, PPP1R9B, PNKD, MTSS2, CPE, SLC12A7, KLF10, TAGLN2, CAVIN1, ANXA6, ATP6V1B2, MAP2K1, RAB31, LAMP1, CTSD, GNAS, TIMP1, CDKN1A, SPCS2, SPRN, PYURF, RARA, GRN, PHGDH, AHNAK, HNRNPL, MVP, CALM3, CLSTN3, CDO1, MFGE8, CBS, ENG, CCDC120, PGLYRP2, DNM2, DDIT4, ANXA13, SRP19, SF3B2, CCDC180, NOTCH2, CORO1C, GRINA, IQGAP2, ABAT, APOD, MBL2, FKBP9, HSD17B11, SLC15A1, S100A11, CPB2, LAMTOR4, DDI2, BCL2L1, IGFBP5, PSMA6, CTNNA1, PPP1R3G, TMED4, CLASRP, HSP90B1, TSKU, RPL22L1, EMILIN1, LEAP2, LRP10, CAPG, OLFML3, NEURL2, PRKAB1, MYO7B, CLMN, MIF, ALAS1, SH3BGRL3, FAM13A, GPR149, GLB1, GNAI2, DNASE1L3, PSMD14, AK2, ITPK1, ARPC5, RAB13, CYP4B1, MSMO1, APLP2, PALM2AKAP2, HCFC1R1, ITGAD, VBP1, ANXA2, FAM20C, APOF, INSR, PSEN2, C1QTNF1, PIK3IP1, ANKS1A, GRK2, AMOTL2, IGF2R, RHOBTB1, SLC44A2, EFHD2, TSPO, NCF2, COL4A1, HPX, ABCD3, MAN2B1, ITIH3, COL6A3, DDAH1, MAP7D1, FGL1, CYGB, FMO4, PCOLCE, APOM, GIMD1, SSH3, THOC7, SCAND1, MMP2, TMBIM1, CDK18, KLC4, JUN, RAMP1, SORL1, HES1, RENBP, TREM2, TOR3A, ZYX, IRF8, TRMT44, LGALS1, COL1A1, TIMP2, STXBP2, ANTXR2, DAB2IP, ETNK2, MPRIP, DDX54, SLC27A2, ACTA2, BHLHE22, CCL25, CDC37, OCLN, WDR1, VWCE, ATP8B1, FBLN5, BOK, ABCC3, COL1A2, PCNX3, RNASET2, MTA1, PON3, NDUFV3, GAL3ST4, COL5A1, IL1R2, DIAPH1, PDLIM1, RIDA, IRF5, ACADM, BRD4, LARP1, TBC1D9, MCOLN1, FUCA1, APOH, ATP5F1C, GALNS, SLC25A25, CRIM1, HILPDA, ICAM1, SDC3, VEGFA, ANXA4, BHLHE40, ARHGAP1, ATG2A, TGFBI, KRT8, RILPL1, VKORC1, HES5, ACTB, ARF4, LDHA, NR1D2, NUPR1, GAA, HSPA8, NEURL3, DOLK, TNXB, OTC, SERPINB1, KRT20, COL18A1, TMED5, HEXA, TEX264, RNF187, PDGFRB, LRRC32, MYH10, IMPA2, FADS6, HIPK2, PLOD1, TMEM119, CAPN2, NPC2, G3BP1, ID3, PNRC1, TMEM127, CDC42EP1, GDF2, KIAA1671, RIGI, SBF1, NRSN1, ST3GAL5, SMLR1, NFE2L1, RELB, MXD4, DIO1, CYP7A1, ZFP36, FLNA, IGFBP2, RNPEP, CCDC3, AGXT2, NCOR2, LITAF, SEMA4G, TCN2, PLTP, XYLB, ACSF2, AFM, CARHSP1, SLC16A3, KMT2D, MAX, PSAP, VPS51, GTF2H5, F11, TMEM45A, LECT2, CBR1, UBE2D4, UNC93B1, ZER1, SCLY, SLC4A2, ATF3, SMAD6, IFNGR2, HHEX, WASHC1, NID1, AKR7A2, G0S2, GYPC, C2CD2, EBP, TSPAN9, LDLRAP1, ATP9A, RILP, CAMK1, CLIC6, TTLL12, PRPSAP1, PRAP1, PNN, UBALD1, TBC1D9B, CAMKK2, CLDN15, LDOC1, COTL1, NUDCD3, GATA6, EMC6, DSP, SRRM2, ABCC5, ATP11A, AR, PLBD2, PABPC1, KANK1, PSMA3, RPL18, MON1B, TUFM, EIF4H, SCML4, ADAMTS2, TNFRSF11A, ITGB4, STAT6, SPARC, GLG1, CRY2, EPHA2, SPARCL1, CHD4, ZNF358, KIDINS220, LGMN, HIP1R, FPGS, TPST2, MMP15, NAPA, CITED2, ANGPTL2, TMEM160, SF3A1, TRIM8, SAT1, EGLN3, LDHB, LTBP1, PKM, CLTB, SFRP1, SLC2A10, PABPN1, TMEM94, LIMS2, CRYL1, CTSZ, ATP6V0C, PPP1R1A, SREBF1, TYROBP, CSTB, RPL29, IER2, PLEKHA6, ZBTB7B, PSMB2, ST3GAL2, CFL1, POLR2A, RAP2B, DACT2, CCN1, CLDN4, MED25, CHRD, PCBP4, RGS5, SHISA5, IFIT5, RAB17, CLDND1, CCDC152, ABCA1, DYNC1H1, CXCL10, MARCO, CLDN1, COXFA4, PCBD1, LASP1, RBCK1, PURB, IFI27L2, CCL21, GNB1, NAGLU, EIF4B, ESRRA, MICALL1, ARPC1B, RITA1, RNASEK, SLC2A4RG, CCNY, PLP2, AFMID, ANGPTL6, TAX1BP3, NR0B2, BAG6, HTRA1, NR1H2, BCAS3, CSRP1, ALB, MARVELD1, CAPN15, NGFR, TMEM14C, MGAT4B, HMOX1, AFDN, PRELP, GSN, EZR, SLC4A4, KLHL22, IL32, NDRG1, ACTN1, RARRES1, LRATD2, SLC46A3, ANKRD65, GPNMB, ZNF579, BAIAP2L1, TPM1, FZD5, UBE2G2, TMEM171, RIN3, LAPTM5, EPPK1, FGFR2, RCL1, COL6A2, SGK1, PAGR1, S100A12, LRRC17, TNFSF12, MLPH, ABTB1, ZFP36L2, ATP6AP1, PSMA1, NDUFB1, DHDH, VASP, RREB1, ADGRA2, IGFBP6, NELL2, LOX, DNAJC5, GLO1, INHBE, SLC16A1, BCAT2, DCN, TTYH3, CGN, SMURF1, KLHL21, IER3, GSTP1, SART1, RALB, CCT2, RFLNB, MOCS2, GPAA1, CLDN3, CXCL16, UBXN1, HP, SUN2, SELENOM, KRT19, COLEC11, ANXA5, EIF3A, ABLIM1, ARHGEF10L, SLC25A39, LMNA, TSC2, NUMA1, PLAAT2, PMM2, KLF15, SEBOX, C7, SVBP, PTMS, CDH1, IRS2, SLC38A10, ACOX3, SPG7, TOLLIP, UBE2I, RCN3, FLII, FOS, GNPDA1, MFAP4, YPEL3, HAL, OAF, NR4A1, MRPS24, TUBB6, CEBPA, EPAS1, ARSB, HSD11B1, ZFP36L1, LRRC58, HACL2, MYLK, DRAM1, ADNP2, TLN1, RIN2, TSC22D4, MAPK3, VIM, PPL, MBP
